Gene lists read by software from the paper's tables and supplementary files (Rummagene). Names were converted to human gene symbols, whatever the organism studied; row order is not kept.

Genes (10): CDC5L, DDX46, IFT46, IFT52, IFT70A, IFT88, RBM25, SART1, SF3B3, SNRPE
Column: medicina-61-00574.nxml-Table_2-Node_2

Paper: PMC12029121
